Paper: PMC12082122
Gene lists read by software from the paper's tables and supplementary files (Rummagene). Names were converted to human gene symbols, whatever the organism studied; row order is not kept.

Column: BNEO_NEO-2024-000274-mmc1.pdf-3-Characteristic
Genes (19): KRAS SF3B1 BCOR NPM1 SRSF2 ASXL1 TET2 KIT TP53 STAG2 JAK2 NRAS U2AF1 EZH2 IDH1 DNMT3A IDH2 RUNX1 CEBPA
